Paper: PMC11767228
Gene lists read by software from the paper's tables and supplementary files (Rummagene). Names were converted to human gene symbols, whatever the organism studied; row order is not kept.

Column: metabolites-15-00029.nxml-Table_1-Gene_Names
Genes (11): ACAT1, COQ8A, ECHS1, GLRX3, GRPEL1, HK1, PDK1, PHB2, PRDX5, SUCLG1, SUCLG2
